Gene lists read by software from the paper's tables and supplementary files (Rummagene). Names were converted to human gene symbols, whatever the organism studied; row order is not kept.

Genes (7): HYCC1, KRAS, ARAF, NRAS, HRAS, RAF1, BRAF
Column: main.nxml-Table_1-Gene

Paper: PMC12509110
